Paper: PMC8335836
Source: Rummagene, which extracts columns of genes from supplementary tables. Genes are given as human symbols even where the study used another organism, and not in the table's order.

Column: CAM4-10-5358-s003.xlsx-low_vs_high-Hugo_Symbol
Caption: cluster had a higher frequency of somatic mutations in KMT2D (Figure 4A and Table **S2**)  Table S2  Click here for additional data file
Genes (136): AHNAK2, GRM1, MYO15A, AKAP9, SCN1A, SYNE1, COL6A3, ZFHX4, CHD7, USH2A, SIGLEC1, KIF13A, SPTA1, SLC6A5, MUC17, APOB, CDK12, MED12, UTP20, RYR2, FAT3, FLG2, ADGRV1, CSMD2, VPS13B, CDH12, ROBO1, EPB41L3, PRKDC, XIRP2, BSN, FAT4, MED13, KMT2D, DGKI, TTN, ADGRL3, MYO9A, KMT2C, PTPRC, MUC5B, SMARCA1, UNC79, ITPR2, SALL1, DCAF4L2, SCN10A, HSPA8, MACF1, LRP1B, PEAK1, PCDH11Y, CTNNB1, KDM6A, SPOP, GPR158, PCDH15, NALCN, GRIA1, SACS, DCHS2, DNAH3, MKI67, FOXA1, PCLO, STAT4, FILIP1, DNHD1, GAD2, RYR3, VPS13D, LAMB1, NLRP4, KIRREL1, MECOM, MUC16, TPR, ADGRB3, PCDHB7, MYH4, FBN3, CSMD3, TP53, RP1, KCNB2, XIRP1, ATM, CUBN, COL11A1, OTOF, FBN1, DNAH9, ZFHX3, STAB2, MYCBP2, KIF1A, ASTN1, TRANK1, LAMA3, PCDH11X, ZNF208, TNXB, OBSCN, RAG1, GRIN2A, RYR1, PRICKLE2, ARID2, NAV2, SPHKAP, PCDH10, KPRP, FAT2, BRCA2, CTTNBP2, PCDHA12, CACNA1E, CSMD1, NTM, ZAN, CHD6, FAM47B, HMCN1, FLG, CNTNAP5, MXRA5, KIAA1549L, ABCA13, DNAH17, PIK3CA, MAP1A, CACNA1A, ABCA1, ZMYM3, PTEN, APC
